Paper: PMC11989125
Source: Rummagene, which extracts columns of genes from supplementary tables. Genes are given as human symbols even where the study used another organism, and not in the table's order.

Column: ijms-26-02837.nxml-Table_2-Hepatokines
Genes (9): ANGPTL3, ANGPTL4, ANGPTL6, CFH, GDF15, HGF, LECT2, RBP4, SMOC1
